Paper: PMC11080797
Gene lists read by software from the paper's tables and supplementary files (Rummagene). Names were converted to human gene symbols, whatever the organism studied; row order is not kept.

Column: JEX2-2-e89-s001.pdf-0-Unnamed_4
Genes (44): HPRT1 IGFBP3 IGFBP5 IGFBP7 KDR KRT14 LDHA LIG4 LPL MAP2K1 MAP2K3 MAPK14 MCM2 MKI67 NOL3 OCLN PFKL PGF PINX1 POLB PPP1R15A RPLP0 SERPINB2 SERPINF1 SKP2 SLC2A1 SNAI1 SNAI2 SNAI3 SOD1 SOX10 STMN1 TBX2 TEK TEP1 TERF1 TERF2IP TINF2 TNKS TNKS2 UQCRFS1 VEGFC WEE1 XIAP

Column: JEX2-2-e89-s001.pdf-3-Unnamed_4
Genes (44): AFDN GAPDH HGS HPRT1 IQGAP1 JUP LMO7 MAPRE1 MAPRE2 NECTIN1 NECTIN2 NECTIN3 NECTIN4 NME1 NOTCH1 NOTCH2 NOTCH3 NOTCH4 P2RX6 PARD3 PERP PIK3CG PKP1 PKP2 PKP3 PKP4 PLPP3 PNN PPL RAC1 RALA RHOA RPLP0 SORBS1 SSX2IP TJP1 TLN1 TLN2 VCL VEZT WAS WASF1 WASL ZYX
